Gene lists read by software from the paper's tables and supplementary files (Rummagene). Names were converted to human gene symbols, whatever the organism studied; row order is not kept.

Genes (16): ATM BARD1 BRCA1 BRCA2 BRIP1 CHD1 CHEK2 PALB2 PTEN RAD51B RAD51C RAD51D STK11 TP53 XRCC2 XRCC3
Column: cancers-15-01917.nxml--Breast_Cancer_Susceptibility_Gene
Caption: low-penetrant loci (RR < 1.5), with varying risks between different populations and age groups (**Table 1**)  Breast cancer susceptibility genes and breast cancer risk in young women from recent major population-based studiesBRCA1Hu et al., 2021 [119]BRCA2PALB2CHD1TP53PTENSTK11CHEK2ATMBARD1RAD51CRAD51DBRIP1RAD51BXRCC2XRCC3

Paper: PMC10047861
